Paper: PMC9019939
Gene lists read by software from the paper's tables and supplementary files (Rummagene). Names were converted to human gene symbols, whatever the organism studied; row order is not kept.

Column: 12859_2022_Article_4682.nxml--Genes
Caption: class of brain cancer, it is difficult to treat and has a poor median **1**  The 50-gene signature identified by CoMI in GBMRRM2UBE2CPBKCCNB2KIF20AMYBL2NDC80TOP2ADLGAP5BIRC5NCAPGCDC45AURKBMELKTROAPBUB1EPR1HJURPFAM64AKIF4AASF1BNUSAP1CEP55CENPASHOX2KIFC1KIAA0101KIF2CATP8A2CENPKFOXM1GTSE1IGFBP2KIF14MKI67F2RFAM111BPNMA5PRKCGMLF1IPCDCA2E2F8EZH2C1QL3CDK1BUB1BKIF18ASSTE2F2RYR2
Genes (49): BIRC5, F2R, HJURP, CDK1, TOP2A, PRKCG, C1QL3, KIF4A, CDCA2, PBK, AURKB, MYBL2, CENPU, UBE2C, DLGAP5, TROAP, ASF1B, IGFBP2, GTSE1, E2F8, MELK, FAM111B, NCAPG, RYR2, PIMREG, FOXM1, PNMA5, KIF14, BUB1, CENPA, MKI67, ATP8A2, KIF18A, SHOX2, NUSAP1, RRM2, CENPK, CEP55, CDC45, KIF2C, KIFC1, E2F2, NDC80, EZH2, PCLAF, SST, BUB1B, KIF20A, CCNB2
